Paper: PMC5689001 (part 2 of 2)
Gene lists read by software from the paper's tables and supplementary files (Rummagene). Names were converted to human gene symbols, whatever the organism studied; row order is not kept.

Column: supp_061432.117_Supplemental_Table_1.xlsx-D_Q157RvsWT-Unnamed_9
Caption: Supplemental Material
Genes (1190): ABCA5, ABCA7, ABCB8, ABCB9, ABCC5, ABCD4, ABCG1, ABI1, ABLIM1, ACACA, ACAD11, ACAD8, ACBD5, ACIN1, ACSF3, ACYP1, ADAM15, ADAM9, ADAMTSL4, ADAT3, ADGRE2, ADGRG3, ADHFE1, ADM, ADORA2A, ADPGK, ADPRS, AFF3, AGAP3, AKIP1, ALDOA, ALG9, ALKBH1, ALKBH2, AMACR, AMBRA1, AMN1, AMPD2, ANAPC5, ANGEL2, ANKHD1, ANKMY1, ANKRD11, ANKRD12, ANKRD13D, AP1B1, AP1G2, AP2A2, AP5Z1, APAF1, APH1A, APH1B, APIP, APLP2, APOBEC3D, APP, APTX, ARAP1, ARB2A, ARFIP1, ARFIP2, ARHGAP10, ARHGAP12, ARHGAP22, ARID1B, ARID2, ARL6IP4, ARMC8, ARMCX4, ARMCX6, ARRB1, ARRB2, ARSA, ARVCF, ASNS, ASPM, ATAD2B, ATF7, ATG16L1, ATG16L2, ATG4D, ATG9A, ATM, ATP11B, ATP2A1, ATP5F1D, ATP5IF1, ATP5PF, ATP6V0A1, ATP6V1H, ATP8A1, ATP8B3, ATXN3, ATXN7L1, ATXN7L2, AVIL, AXIN1, B4GALT3, B4GALT4, BABAM2, BAG6, BAIAP2, BANP, BAZ1A, BAZ2B, BBC3, BBS5, BBX, BCAS3, BCKDK, BCL2L11, BCL2L12, BCL2L15, BCORL1, BCS1L, BDP1, BEND5, BEST1, BIN1, BMAL1, BMAL2, BMP1, BOLA3, BRCA1, BRD10, BRD3, BRD8, BRD9, BRPF3, BRWD3, BTBD3, BTBD9, BTN2A1, BTN3A1, BTN3A3, C14orf93, C1orf159, C1orf54, C6orf163, C6orf89, C9orf85, CACYBP, CALML4, CALU, CAMK2G, CAMSAP1, CAMTA1, CAPN10, CAPN15, CAPN3, CARD16, CARD8, CARF, CARMIL2, CASP1, CASS4, CC2D1B, CCAR1, CCDC125, CCDC144A, CCDC17, CCDC18, CCDC51, CCDC62, CCL28, CCL4L1, CCL4L2, CCNJ, CCNL2, CCNQ, CCNT2, CCR3, CCSAP, CCSER2, CD151, CD177, CD300A, CD320, CD38, CD4, CD44, CDADC1, CDC16, CDK10, CDK11A, CDK5RAP2, CDK5RAP3, CDK8, CDKN1C, CDS2, CEACAM1, CELF2, CELF6, CENPU, CEP162, CEP295, CEP43, CEP57, CEP63, CEP78, CES1, CFAP410, CFAP44, CGREF1, CHCHD3, CHCHD4, CHEK1, CHFR, CHI3L1, CIMAP1B, CLDN15, CLINT1, CLIP1, CLIP2, CLIP4, CLK4, CLYBL, CMTM1, CNGA4, CNOT9, COA1, COBLL1, COMMD4, COP1, COPS5, COPS8, COQ5, CPEB4, CPSF4, CR1L, CRAT, CRELD1, CREM, CROCC, CRTC1, CRYZ, CSAD, CSNK1D, CSNK1E, CSPP1, CSTPP1, CTBS, CTDP1, CTH, CTTN, CYBC1, CYP20A1, CYP2R1, CYRIB, D2HGDH, DCAF1, DCAF11, DCAF17, DCAF6, DCLRE1C, DCP1A, DDIT3, DDO, DDT, DDX17, DDX19B, DDX3X, DDX60L, DEDD2, DENND1C, DEPDC5, DERL3, DFFA, DGKZ, DGLUCY, DHRS12, DHRS4L2, DHX34, DHX58, DIABLO, DIAPH2, DICER1, DLG1, DMAC2, DMAC2L, DMAP1, DMTF1, DNAJB12, DNAJB2, DNAJC19, DNAJC27, DNHD1, DNM1, DNM2, DOCK8, DOK2, DOP1A, DPEP2, DPH7, DRC4, DROSHA, DTNBP1, DTX2, DYSF, ECHDC2, EDC4, EDRF1, EFCAB13, EFEMP2, EGFL7, EGFL8, EHBP1, EIF1, EIF1AD, EIF4A2, EIF4B, EIF4G1, ELMO2, ELMOD3, ELOC, EML2, EMSY, ENOPH1, ENOX2, ENTPD4, ENTPD6, EPB41, EPHB6, EPM2A, EPSTI1, ERAP2, ERBIN, ERCC6L2, ERG, ERI2, EXD2, EXOC7, EXOG, EYA3, EZH2, FAIM, FAM107B, FAM131A, FAM135A, FAM13B, FAM149B1, FAM161A, FAM193A, FAM204A, FAM221A, FAM228A, FAM47E, FAM76B, FAM86B1, FANCI, FBXO22, FBXW7, FCAR, FCGR3A, FCRL6, FES, FGFR1, FGFR1OP2, FIP1L1, FIRRM, FKBP1B, FLNA, FLNB, FN1, FNBP1, FNTB, FOLR3, FOXN3, FOXRED1, FPGS, FRYL, FYN, FZD6, GAB3, GABBR1, GADD45B, GALE, GALNS, GAPDH, GAPVD1, GCH1, GCLC, GDPD5, GGCT, GGT1, GGTA1, GHDC, GHRL, GIPC1, GK5, GLMN, GLYCTK, GMEB1, GOLGA2, GOPC, GORASP1, GOT1, GPR180, GPS1, GPSM3, GRAMD1A, GRB10, GRK3, GSE1, GSTM4, GTF2I, GTF3C5, GTPBP10, GUCY1A1, GUK1, HACE1, HARS2, HAUS2, HAUS4, HCFC1, HDAC4, HDAC7, HDAC9, HDDC2, HEATR5A, HERC6, HIBCH, HIPK2, HIPK3, HLA-A, HLA-C, HLA-DQB1, HLTF, HMGN1, HMGXB4, HMMR, HNRNPD, HNRNPH3, HPGD, HPS1, HPS5, HSD17B7, HSF4, HSPA14, HUWE1, HYCC2, IARS1, ICAM2, ICAM4, ICOSLG, IFFO1, IFI16, IFIT1, IFT88, IL15, IL15RA, IL17RC, IL18BP, IL1RAP, IL33R, IL4R, INF2, INO80E, INPP1, INTS6L, IP6K2, IPO8, IRAK1, IRAK1BP1, IRAK4, ITGAE, ITGB3BP, ITM2C, JADE2, JAML, JMJD7-PLA2G4B, JOSD2, KANSL2, KAT6A, KBTBD3, KCNC4, KDM2B, KDM4B, KHDC4, KIF23, KIZ, KLC1, KLC2, KLHDC4, KLHL21, KLHL24, KLHL6, KLHL8, KMT2E, KMT5C, L3MBTL1, LAIR1, LAT2, LCLAT1, LDAF1, LETMD1, LGALS8, LGALS9, LIF, LIG1, LILRA3, LILRA5, LILRB1, LMNA, LONP2, LONRF1, LRIF1, LRP8, LRR1, LRRCC1, LSM14A, LST1, LTAP1, LTB, LTBP4, LUZP1, LY6G5C, LYN, LYPLAL1, LYRM1, LYRM2, MACF1, MAD1L1, MAEA, MAGED4, MAGI3, MANBAL, MANEAL, MAP1LC3B, MAP2K7, MAP3K12, MAP4, MAP4K4, MAP7, MARF1, MASTL, MAX, MBD1, MCCC2, MCOLN1, MCTP2, MDC1, MDM4, MEAF6, MECR, MED15, MEF2B, MEF2C, MEGF6, MEGF8, MEMO1, MEPCE, METTL15, METTL17, METTL22, METTL23, METTL25B, METTL26, MFF, MFSD11, MFSD12, MGAT4A, MGLL, MGME1, MIEF1, MIER1, MINDY2, MINK1, MINPP1, MKI67, MLH1, MMS19, MNMIP1, MON2, MORF4L2, MOSPD1, MPI, MPP1, MPZL1, MRNIP, MRPL33, MRPL49, MRPL55, MRRF, MS4A3, MS4A7, MSMO1, MSTO1, MTA1, MTF2, MTFP1, MTHFD1L, MTHFSD, MTMR14, MTMR3, MTRES1, MTURN, MTX1, MUC1, MVK, MVP, MYB, MYCBP2, MYEF2, MYO15B, MYO5A, MYO9A, MYO9B, MYOF, N4BP2, N4BP2L2, NAA25, NABP1, NADSYN1, NAE1, NAP1L1, NAP1L4, NARS2, NAT1, NAXD, NBPF10, NBPF11, NBPF8, NCAPG2, NCAPH, NCAPH2, NCDN, NCEH1, NCF1, NCOA7, NDRG2, NDUFAF3, NDUFAF6, NDUFAF7, NDUFB10, NDUFC1, NEDD1, NEK1, NEMF, NF2, NFE2, NFE2L1, NFKB2, NFRKB, NIBAN1, NIN, NIPA2, NKTR, NLRC3, NLRC4, NLRP3, NOD1, NOL8, NPR2, NPRL3, NQO2, NR1D2, NR2C1, NR2C2, NRDE2, NRIP1, NSD2, NSDHL, NSUN5, NT5M, NUP214, NUSAP1, OARD1, OCLN, OGDH, OGFOD2, OGT, OLR1, OPTN, ORC4, OSBP, OSBPL3, OSBPL9, OSCAR, OXR1, P4HA1, PABPC4, PACRGL, PACS2, PALM, PAOX, PAPOLG, PAQR6, PARP11, PARP15, PARP2, PARP8, PARPBP, PCM1, PCNT, PCNX2, PDE4DIP, PDIA5, PDIK1L, PDK1, PDSS1, PER1, PFDN6, PFKFB4, PGAP3, PHC1, PHC2, PHF1, PHF8, PHKA2, PHKG2, PHOSPHO1, PHTF1, PHYKPL, PIDD1, PIGG, PIK3R5, PIKFYVE, PILRA, PILRB, PIN4, PITPNB, PKM, PLA2G6, PLAG1, PLAGL1, PLD1, PLEKHA1, PLSCR1, PMF1, PMS2, PNPLA6, POGLUT1, POLDIP3, POLE2, POLL, POLM, POLR1D, POMT1, POU2F1, POU2F2, PPFIA1, PPHLN1, PPIE, PPIL2, PPIP5K2, PPM1M, PPP4R3A, PPP6R3, PQBP1, PRAME, PRC1, PRDM2, PRIMPOL, PRKD2, PRKDC, PRMT1, PRMT2, PRPF39, PRR3, PRRC2B, PRUNE1, PRUNE2, PSMB9, PSMD4, PSMG1, PSRC1, PTBP1, PTCD3, PTGR2, PTGS1, PTPMT1, PTPN7, PTPRC, PTPRO, PUS7, PVR, PYHIN1, PYM1, QKI, QRICH1, R3HDM1, RAB28, RAB9A, RABGAP1L, RABL2A, RABL2B, RAD1, RAD17, RAD51AP1, RAD52, RALGAPA2, RALGPS2, RANBP17, RANBP2, RAPGEF1, RAPGEF3, RASGRP1, RASGRP4, RBAK, RBCK1, RBM10, RBM19, RBM23, RBM39, RBM41, RBM47, RBMXL1, RBPMS, RC3H2, RCBTB2, RCC1, REC8, RECQL5, RELCH, REV3L, REX1BD, RFX2, RFX3, RGPD5, RGPD6, RGPD8, RGS19, RHOT1, RIF1, RIGI, RIPK2, RNF111, RNF216, RNF24, RNF38, RNFT1, RNH1, RO60, ROGDI, RPGR, RPL15, RPS10, RPS24, RPS9, RREB1, RTN3, RUBCN, RWDD2B, RXYLT1, S100A1, SACS, SAP30L, SAT1, SAXO6, SAYSD1, SCAI, SCARB1, SCARF1, SCMH1, SCML2, SCNM1, SCNN1D, SCRN2, SDCCAG8, SEC16A, SEC24C, SEC31A, SECISBP2, SELP, SENP1, SERAC1, SERF2, SERPINA1, SERPINB6, SETD5, SETD6, SETDB2, SF1, SFI1, SFXN4, SGMS2, SH3TC1, SH3YL1, SHMT1, SHROOM4, SINHCAF, SIRPB2, SKA1, SKA2, SLC10A7, SLC15A3, SLC22A4, SLC25A28, SLC25A3, SLC25A37, SLC25A4, SLC25A45, SLC29A1, SLC29A2, SLC2A11, SLC2A6, SLC30A6, SLC35A1, SLC35B3, SLC35F6, SLC38A2, SLC4A5, SLC7A6, SLIRP, SLMAP, SMARCD1, SMCHD1, SMN1, SMN2, SMOX, SMPD1, SMPD3, SMPD4, SMU1, SNRPA1, SNRPB2, SNX10, SNX14, SNX16, SP140L, SPAG9, SPATS2, SPIN2B, SPNS3, SPOP, SREBF1, SREK1, SRP9, SRSF11, SSH1, SSH3, ST3GAL3, ST3GAL6, ST7L, STAG1, STAG2, STAG3, STAMBPL1, STARD3, STARD5, STAU2, STIM2, STK16, STOML1, STON2, STRADA, STYXL1, SUGP2, SULT1A1, SUPT5H, SUV39H2, SYNE1, SYNE2, SYNE3, SYNJ2, SYNJ2BP, SYNRG, SYTL1, TACC1, TAF11, TAF1C, TAL1, TANGO2, TAPBPL, TASOR, TATDN3, TBC1D15, TBC1D23, TBC1D25, TBC1D31, TBC1D3B, TBC1D3C, TBC1D7, TCEAL9, TCF3, TCF7L2, TCIRG1, TCOF1, TCP10L, TCTN3, TEDC2, TENT2, TERF1, TESK1, TET2, TFEC, TGDS, THAP9, THBS3, THEMIS2, THOC1, THRA, THUMPD2, THYN1, TIAL1, TIMM17B, TIRAP, TJP2, TLE4, TLK2, TLR2, TM2D3, TM9SF4, TMEM106A, TMEM106B, TMEM126B, TMEM127, TMEM134, TMEM161B, TMEM165, TMEM175, TMEM177, TMEM183A, TMEM191C, TMEM205, TMEM218, TMEM230, TMEM25, TMEM260, TMEM263, TMEM39B, TMEM45A, TMEM62, TMEM91, TMEM9B, TMPPE, TMTC3, TMUB2, TNIP2, TNRC6B, TOGARAM1, TOMM6, TOP3B, TOR1AIP1, TP53INP2, TPCN2, TPM2, TRAF3IP3, TRAPPC10, TRAPPC9, TREML1, TRERF1, TRIM26, TRIM3, TRIM33, TRIM37, TRIM38, TRIM5, TRIM65, TRIP12, TRIQK, TRIT1, TRMT2B, TRMT44, TRMU, TRO, TRPS1, TRPT1, TSC22D2, TSEN15, TSEN2, TSG101, TSGA10, TSNAXIP1, TSPOAP1, TTC23, TTC3, TTC7A, TTC8, TTF1, TTLL3, TTLL5, TUBG2, TULP4, TUT7, TXK, TXNRD1, TYMP, TYROBP, U2AF1, U2AF1L4, UBA3, UBAP2L, UBE2A, UBE2D2, UBE2D3, UBE3A, UBE3B, UBP1, UBR2, UBXN11, UCHL5, UCK1, UFD1, UIMC1, ULK3, UPF3A, UPP1, UQCC6, URM1, USP1, USP19, USP37, USP39, USP4, USP47, USP54, USP8, UTRN, UTY, VARS2, VCAN, VCPKMT, VEGFA, VPS16, VPS54, VRK2, VSTM1, WBP1, WDR11, WDR27, WDR45, WDR6, WDR74, WIZ, WNK1, WSB1, WT1, XPNPEP3, XRRA1, YBEY, YIF1B, YIPF1, ZBP1, ZBTB21, ZBTB7B, ZC3H12A, ZCCHC10, ZDHHC16, ZDHHC20, ZEB2, ZFAND5, ZFP36L1, ZFYVE16, ZFYVE27, ZKSCAN5, ZMIZ2, ZMYM2, ZMYM6, ZMYND8, ZNF106, ZNF138, ZNF16, ZNF160, ZNF177, ZNF195, ZNF207, ZNF222, ZNF226, ZNF227, ZNF263, ZNF345, ZNF35, ZNF410, ZNF44, ZNF473, ZNF521, ZNF529, ZNF534, ZNF544, ZNF551, ZNF559, ZNF586, ZNF608, ZNF618, ZNF621, ZNF662, ZNF671, ZNF691, ZNF705A, ZNF706, ZNF746, ZNF75D, ZNF789, ZNF846, ZNF85, ZSCAN25, ZSCAN26, ZSCAN31

Column: supp_061432.117_Supplemental_Table_1.xlsx-D_Q157RvsWT-Unnamed_10
Caption: Supplemental Material
Genes (1182): ABCA5, ABCA7, ABCB8, ABCB9, ABCC5, ABCD4, ABCG1, ABHD17A, ABI1, ABLIM1, ACAD8, ACBD5, ACIN1, ACSF3, ACYP1, ADAM15, ADAM9, ADAMTSL4, ADAT3, ADGRE2, ADGRE5, ADGRG3, ADHFE1, ADM, ADORA2A, ADPGK, ADPRS, AFF3, AGAP3, AKIP1, ALDOA, ALG9, ALKBH1, ALKBH2, AMBRA1, AMN1, AMPD2, ANAPC10, ANAPC5, ANGEL2, ANKHD1, ANKMY1, ANKRD11, ANKRD12, ANKRD13D, AP1B1, AP1G2, AP2A2, APAF1, APH1A, APH1B, API5, APIP, APLP2, APP, APTX, ARAP1, ARB2A, ARFIP1, ARFIP2, ARHGAP10, ARHGAP12, ARHGAP22, ARHGEF40, ARID1B, ARID2, ARL6IP4, ARMC8, ARMCX4, ARMCX6, ARRB1, ARRB2, ARSA, ARVCF, ASNS, ASPM, ATAD2B, ATF7, ATG16L1, ATG16L2, ATG4D, ATG9A, ATM, ATP11B, ATP2A1, ATP5F1D, ATP5IF1, ATP5PF, ATP6V0A1, ATP6V1H, ATP8A1, ATP8B3, ATXN3, ATXN7L1, ATXN7L2, AVIL, AXIN1, B4GALT3, B4GALT4, BABAM2, BAG6, BAIAP2, BANP, BAZ1A, BAZ2B, BBC3, BBS5, BBX, BCAS3, BCKDK, BCL2L11, BCL2L12, BCL2L15, BCORL1, BCS1L, BDP1, BEND5, BEST1, BIN1, BMAL1, BMAL2, BMP1, BOLA3, BRCA1, BRD10, BRD3, BRD8, BRD9, BRPF3, BRWD3, BTBD3, BTBD9, BTN2A1, BTN3A1, BTN3A3, C14orf93, C1QTNF3, C1orf159, C1orf54, C6orf163, C6orf89, C9orf85, CACYBP, CALML4, CALU, CAMK2G, CAMSAP1, CAMTA1, CAPN10, CAPN15, CAPN3, CARD16, CARD8, CARF, CARMIL2, CASP1, CASS4, CC2D1B, CCAR1, CCDC125, CCDC144A, CCDC17, CCDC18, CCDC180, CCDC51, CCDC62, CCL28, CCNJ, CCNL2, CCNT2, CCR3, CCSAP, CCSER2, CD151, CD177, CD300A, CD320, CD38, CD4, CD44, CDADC1, CDC16, CDK10, CDK11A, CDK5RAP2, CDK5RAP3, CDK8, CDKN1C, CDS2, CEACAM1, CELF2, CELF6, CENPU, CENPX, CEP162, CEP295, CEP43, CEP57, CEP63, CEP78, CFAP410, CFAP44, CGREF1, CHCHD3, CHCHD4, CHEK1, CHFR, CHI3L1, CHURC1-FNTB, CIMAP1B, CLDN15, CLINT1, CLIP1, CLIP2, CLIP4, CLK4, CLYBL, CMTM1, CNGA4, CNOT9, COA1, COBLL1, COMMD4, COP1, COPS5, COPS8, COQ5, CPEB4, CPSF4, CR1L, CRAT, CRELD1, CREM, CROCC, CRTC1, CRYZ, CSAD, CSNK1D, CSNK1E, CSPP1, CSTPP1, CTBS, CTDP1, CTH, CTTN, CYBC1, CYP20A1, CYP2R1, CYRIB, D2HGDH, DCAF1, DCAF11, DCAF17, DCAF6, DCLRE1C, DDIT3, DDO, DDT, DDX17, DDX19B, DDX3X, DDX60L, DEDD2, DENND1C, DEPDC5, DERL3, DFFA, DGKZ, DGLUCY, DHRS12, DHRS4L2, DHX34, DHX58, DIABLO, DIAPH2, DICER1, DLG1, DMAC2, DMAC2L, DMAP1, DMTF1, DNAJB12, DNAJB2, DNAJC19, DNAJC27, DNHD1, DNM1, DNM2, DOCK8, DOK2, DOP1A, DPEP2, DPH7, DRC4, DROSHA, DTNBP1, DTX2, DYSF, ECHDC2, EDC4, EDRF1, EFCAB13, EFEMP2, EGFL7, EHBP1, EIF1, EIF1AD, EIF4A2, EIF4B, EIF4G1, ELMO2, ELMOD3, ELOC, EML2, EMSY, ENOPH1, ENOX2, ENTPD4, ENTPD6, EPB41, EPHB6, EPM2A, EPSTI1, ERAP2, ERBIN, ERCC6L2, ERG, ERI2, EXD2, EXOC7, EXOG, EYA3, EZH2, FAIM, FAM107B, FAM131A, FAM135A, FAM13B, FAM149B1, FAM161A, FAM193A, FAM193B, FAM204A, FAM221A, FAM228B, FAM47E, FAM76B, FAM86B1, FANCI, FBXO22, FBXW7, FCAR, FCGR3A, FCRL6, FES, FGFR1, FGFR1OP2, FIP1L1, FIRRM, FKBP1B, FLNA, FLNB, FN1, FNBP1, FOLR3, FOXN3, FOXRED1, FPGS, FRYL, FYN, FZD6, GAB3, GABBR1, GADD45B, GALE, GALNS, GAPDH, GAPVD1, GCH1, GCLC, GCOM1, GDPD5, GGCT, GGT1, GGTA1, GHDC, GHRL, GIPC1, GK5, GLMN, GLYCTK, GMEB1, GOLGA2, GOPC, GORASP1, GOT1, GPR180, GPS1, GPSM3, GRAMD1A, GRB10, GRK3, GSE1, GSTM4, GTF3C5, GTPBP10, GUCY1A1, GUK1, HACE1, HARS2, HAUS2, HAUS4, HCFC1, HDAC4, HDAC7, HDAC9, HDDC2, HEATR5A, HERC6, HIBCH, HIPK2, HIPK3, HLA-A, HLA-C, HLA-DQB1, HLTF, HMGN1, HMGXB4, HMMR, HNRNPD, HNRNPH3, HPGD, HPS1, HPS5, HSD17B7, HSF4, HSPA14, HUWE1, HYCC2, IARS1, ICAM2, ICAM4, ICOSLG, IFFO1, IFI16, IFIT1, IFT88, IKBIP, IL15, IL15RA, IL17RC, IL18BP, IL1RAP, IL33R, IL4R, INF2, INO80B, INO80E, INPP1, INPP5K, INTS6L, IP6K2, IPO8, IRAK1, IRAK1BP1, IRAK4, IST1, ITGAE, ITGB3BP, ITM2C, JADE2, JAML, JMJD7-PLA2G4B, JOSD2, KANSL2, KAT14, KAT6A, KBTBD3, KCNC4, KDM2B, KDM4B, KHDC4, KIF23, KIZ, KLC1, KLC2, KLHDC4, KLHL21, KLHL24, KLHL6, KLHL8, KMT2E, KMT5C, L3MBTL1, LAIR1, LAT2, LCLAT1, LDAF1, LETMD1, LGALS8, LGALS9, LIF, LIG1, LILRA5, LILRB1, LMNA, LONP2, LONRF1, LRIF1, LRP8, LRR1, LRRCC1, LST1, LTAP1, LTBP4, LUZP1, LY6G5C, LYPLAL1, LYRM1, LYRM2, MACF1, MAD1L1, MAEA, MAGED4, MAGI3, MANBAL, MANEAL, MAP1LC3B, MAP2K7, MAP3K12, MAP4, MAP4K4, MAP7, MARF1, MASTL, MAX, MBD1, MCCC2, MCOLN1, MCTP2, MDC1, MDM4, MEAF6, MECR, MED15, MED20, MEF2C, MEGF6, MEGF8, MEMO1, MEPCE, METTL15, METTL17, METTL22, METTL23, METTL25B, METTL26, MFF, MFSD11, MFSD12, MGAT4A, MGLL, MGME1, MIEF1, MIER1, MINDY2, MINK1, MINPP1, MKI67, MLH1, MMS19, MNMIP1, MOK, MON2, MORF4L2, MOSPD1, MPI, MPP1, MPZL1, MRNIP, MRPL49, MRPL55, MRRF, MS4A3, MS4A7, MSMO1, MSTO1, MTA1, MTF2, MTHFD1L, MTHFSD, MTMR14, MTMR3, MTRES1, MTURN, MTX1, MUC1, MVK, MVP, MYB, MYCBP2, MYEF2, MYO5A, MYO9A, MYO9B, MYOF, MZB1, N4BP2, NAA25, NABP1, NADSYN1, NAE1, NAP1L1, NAP1L4, NARS2, NAT1, NAXD, NCAPG, NCAPG2, NCAPH, NCAPH2, NCDN, NCEH1, NCF1, NCOA7, NDRG2, NDUFAF3, NDUFAF6, NDUFAF7, NDUFB10, NDUFC1, NEDD1, NEK1, NEMF, NF2, NFE2, NFE2L1, NFKB2, NFRKB, NIBAN1, NIN, NIPA2, NKTR, NLRC3, NLRC4, NLRP3, NOD1, NOL8, NPHP3, NPR2, NPRL3, NQO2, NR1D2, NR2C1, NR2C2, NRDE2, NRIP1, NSD2, NSDHL, NSUN5, NT5M, NUP214, NUSAP1, OARD1, OCLN, OGDH, OGFOD2, OGT, OLR1, OPTN, ORC4, OSBP, OSBPL3, OSBPL9, OSCAR, OXR1, P4HA1, PABPC4, PACRGL, PACS2, PALM, PAOX, PAPOLG, PAQR6, PARP11, PARP15, PARP2, PARP8, PARPBP, PCM1, PCNT, PCNX2, PDE4DIP, PDIA5, PDIK1L, PDK1, PDSS1, PER1, PFDN6, PFKFB4, PGAP2, PGAP3, PHC1, PHC2, PHF1, PHF8, PHKA2, PHKG2, PHOSPHO1, PHTF1, PHYKPL, PIDD1, PIGG, PIK3R5, PIKFYVE, PILRA, PILRB, PIN4, PITPNB, PKM, PKP4, PLA2G6, PLAG1, PLAGL1, PLD1, PLEKHA1, PLSCR1, PMF1, PMS2, PNPLA6, POGLUT1, POLDIP3, POLE2, POLL, POLM, POLR1D, POMT1, POU2F1, POU2F2, PPFIA1, PPHLN1, PPIE, PPIL2, PPIP5K2, PPM1M, PPP4R3A, PPP6R3, PPT2, PQBP1, PRAME, PRC1, PRDM2, PRIMPOL, PRKD2, PRMT1, PRMT2, PRPF39, PRR3, PRUNE1, PRUNE2, PSMD4, PSMG1, PSRC1, PTBP1, PTCD3, PTGR2, PTGS1, PTPMT1, PTPN7, PTPRC, PTPRO, PUS7, PVR, PYHIN1, PYM1, QKI, QRICH1, R3HDM1, RAB28, RAB9A, RABGAP1L, RABL2A, RABL2B, RAD1, RAD17, RAD51AP1, RAD52, RALGAPA2, RALGPS2, RANBP17, RANBP2, RAPGEF1, RAPGEF3, RASGRP1, RASGRP4, RBAK, RBCK1, RBM10, RBM19, RBM23, RBM39, RBM41, RBM47, RBMXL1, RBPMS, RC3H2, RCBTB2, RCC1, REC8, RECQL5, RELCH, REV3L, REX1BD, RFX2, RFX3, RGPD5, RGPD6, RGPD8, RGS19, RHOT1, RIF1, RIGI, RIPK2, RNF111, RNF216, RNF24, RNF38, RNFT1, RNH1, RO60, ROGDI, RPGR, RPL15, RPS10, RPS24, RPS9, RREB1, RTN3, RUBCN, RWDD2B, RXYLT1, S100A1, SACS, SAP30L, SAT1, SAXO6, SAYSD1, SCAI, SCARB1, SCARF1, SCMH1, SCML2, SCNN1D, SCRN2, SDCCAG8, SEC16A, SEC24C, SEC31A, SECISBP2, SELENOO, SELP, SENP1, SEPTIN2, SEPTIN8, SERAC1, SERF2, SERPINA1, SERPINB6, SETD5, SETD6, SETDB2, SF1, SFI1, SFXN4, SGMS2, SH3TC1, SH3YL1, SHMT1, SHROOM4, SIK3, SINHCAF, SIRPB2, SKA1, SKA2, SLC10A7, SLC15A3, SLC22A4, SLC25A28, SLC25A3, SLC25A37, SLC25A4, SLC25A45, SLC29A1, SLC29A2, SLC2A11, SLC2A6, SLC30A6, SLC35A1, SLC35B3, SLC35E2B, SLC35F6, SLC38A2, SLC4A5, SLC7A6, SLIRP, SLMAP, SMARCD1, SMCHD1, SMN1, SMN2, SMOX, SMPD1, SMPD3, SMPD4, SMU1, SNRPA1, SNRPB2, SNX10, SNX14, SNX16, SP140L, SPAG9, SPATS2, SPIN2B, SPNS3, SPOP, SREBF1, SREK1, SRP9, SRSF11, SSH1, SSH3, ST3GAL3, ST3GAL6, ST7L, STAG1, STAG2, STAG3, STAMBPL1, STARD3, STARD5, STAU2, STIM2, STK16, STOML1, STON2, STYXL1, SUGP2, SULT1A1, SUPT5H, SUV39H2, SYNE1, SYNE2, SYNE3, SYNJ2, SYNJ2BP, SYTL1, TACC1, TAF11, TAF1C, TAFAZZIN, TAL1, TANGO2, TAPBPL, TASOR, TATDN3, TBC1D15, TBC1D23, TBC1D25, TBC1D31, TCEAL9, TCF3, TCF7L2, TCIRG1, TCOF1, TCTN3, TEDC2, TENT2, TERF1, TESK1, TET2, TFEC, TGDS, THAP9, THBS3, THEMIS2, THOC1, THRA, THUMPD2, THYN1, TIAL1, TIMM17B, TIRAP, TJAP1, TJP2, TLE4, TLK2, TLR2, TM2D3, TM9SF4, TMEM106A, TMEM106B, TMEM126B, TMEM127, TMEM134, TMEM161B, TMEM165, TMEM175, TMEM177, TMEM183A, TMEM205, TMEM218, TMEM230, TMEM25, TMEM260, TMEM263, TMEM39B, TMEM45A, TMEM62, TMEM9B, TMPPE, TMTC3, TMUB2, TNIP2, TNRC18, TNRC6B, TOGARAM1, TOMM6, TOP3B, TOR1AIP1, TP53INP2, TPCN2, TPM2, TRAF3IP3, TRAPPC10, TRAPPC9, TREML1, TRERF1, TRIM3, TRIM33, TRIM37, TRIM38, TRIM5, TRIM65, TRIP12, TRIQK, TRIT1, TRMT2B, TRMT44, TRMU, TRO, TRPS1, TRPT1, TSC22D2, TSEN15, TSEN2, TSG101, TSGA10, TSNAXIP1, TSPOAP1, TTC23, TTC3, TTC7A, TTC8, TTF1, TTLL3, TTLL5, TUBG2, TULP4, TUT7, TXK, TXNRD1, TYMP, TYROBP, U2AF1, U2AF1L4, UBA3, UBAP2L, UBE2A, UBE2D2, UBE2D3, UBE3A, UBE3B, UBP1, UBR2, UBXN11, UCHL5, UCK1, UFD1, UIMC1, ULK3, UPF3A, UPP1, UQCC6, URM1, USP1, USP19, USP37, USP39, USP4, USP47, USP54, USP8, UTRN, UTY, VARS2, VCAN, VCPKMT, VEGFA, VPS16, VPS54, VRK2, VSTM1, WDR11, WDR27, WDR45, WDR6, WDR74, WIZ, WNK1, WSB1, WT1, XPNPEP3, XRRA1, YBEY, YIF1B, YIPF1, ZBP1, ZBTB21, ZBTB7B, ZC3H12A, ZCCHC10, ZDHHC16, ZDHHC20, ZEB2, ZFAND5, ZFP36L1, ZFYVE16, ZFYVE27, ZKSCAN5, ZMIZ2, ZMYM2, ZMYM6, ZMYND8, ZNF106, ZNF138, ZNF16, ZNF160, ZNF177, ZNF195, ZNF207, ZNF222, ZNF226, ZNF227, ZNF263, ZNF283, ZNF35, ZNF410, ZNF44, ZNF473, ZNF521, ZNF528, ZNF529, ZNF544, ZNF551, ZNF559, ZNF586, ZNF608, ZNF618, ZNF621, ZNF662, ZNF671, ZNF691, ZNF705A, ZNF706, ZNF746, ZNF75D, ZNF789, ZNF846, ZNF85, ZSCAN25, ZSCAN26

Column: supp_061432.117_Supplemental_Table_1.xlsx-E_Patient_cassette_exons-Unnamed_11
Caption: Supplemental Material
Genes (666): ABCD4, ABI2, ACACA, ACAD11, ACAD8, ACBD5, ACIN1, ACOT11, ACSF3, ACYP1, ADAM15, ADAM9, ADGRE2, ADGRG3, ADHFE1, AFF3, AGAP3, AHCTF1, AHDC1, AKIP1, AKR1A1, ALAS1, ALAS2, ALDOC, ALKBH1, AMPD2, ANKRD11, ANKRD12, ANKRD13D, AP1B1, AP1G2, AP2A2, APAF1, APH1B, APIP, APLP2, APOBEC3B, APOBEC3D, APOL3, APP, APTX, ARAP1, ARHGAP12, ARID2, ARMC8, ARMCX4, ARVCF, ASL, ASNS, ASXL1, ATAD2B, ATG16L1, ATG4D, ATM, ATP2C1, ATP6V0E2, ATP6V1H, ATXN3, ATXN7L2, AURKB, AZIN1, B4GALT4, BAIAP2, BAZ1A, BAZ2B, BCL2L11, BCL2L12, BCORL1, BCS1L, BID, BMAL2, BMF, BOLA3, BRD10, BRD3, BTBD10, C1orf54, C8orf58, C9orf85, CALML4, CAMKK2, CAMSAP1, CAMTA1, CAPN10, CAPN15, CAPN3, CARD16, CARD8, CARMIL2, CASP1, CASP10, CCAR1, CCDC144A, CCDC18, CCDC57, CCDC88A, CCL4, CCL4L2, CCSER2, CD151, CD177, CD200, CD300A, CD300LF, CD33, CD44, CD46, CD47, CDADC1, CDC16, CDK5RAP2, CDK8, CEACAM1, CEP164, CEP57, CEP78, CFAP44, CHCHD4, CHD3, CHFR, CHI3L1, CHKB, CHRFAM7A, CIMAP1B, CLCN6, CLEC4C, CLEC5A, CLIP1, CLK1, CLYBL, CMTM1, CNNM2, CNOT9, CNST, COA1, COQ5, CRAT, CRBN, CREM, CRYZ, CSNK1E, CSPP1, CTDP1, CYBC1, CYRIB, D2HGDH, DCAF6, DCLRE1C, DDX11, DDX19B, DDX3X, DEDD2, DEPDC1, DHRS12, DHRS9, DHX58, DICER1, DMAC2, DMAC2L, DNAAF9, DNAJC19, DNM2, DNMT3B, DOCK5, DOK2, DPEP2, DSTYK, DYRK1A, DYRK2, DYRK4, DYSF, ECHDC2, EDC4, EDRF1, EFCAB13, EGFL7, EHBP1, EIF1, EIF4A2, EIF4G1, EIF5, ELMO2, ELMOD3, ELOC, EMSY, ENTPD6, EP400, EPHB6, EPSTI1, ERG, EXD2, EXO1, EXOC3L1, EXOC7, EYA3, EZH2, F3, FAIM, FAM107B, FAM110A, FAM204A, FAM221A, FAM228A, FAM76B, FANCI, FBXO22, FCAR, FES, FGFR1OP2, FIRRM, FLNA, FOXN3, FOXRED1, FPGS, FRY, FXR1, FYRD1, FZD6, GADD45A, GALNS, GAPVD1, GCNT1, GGCT, GGCX, GGT1, GGT5, GGTA1, GIPC1, GIT2, GK5, GLMN, GLMP, GNAS, GOLGA2, GPR180, GRAMD1A, GRK3, GSDMB, GSE1, GTPBP10, HAUS2, HAUS4, HDAC10, HDAC7, HELB, HIBCH, HMGN1, HNRNPC, HNRNPLL, HPS1, HPS5, HSD17B7, HYCC2, HYI, IDS, IFFO1, IFT88, IGF1R, IGF2BP2, IKBKE, IL18BP, IL18RAP, IL1RAP, IL4R, IMMT, INF2, INO80E, INTS14, INTS6L, IP6K2, IRAK4, ITGA6, ITGB1BP1, ITGB3BP, ITM2C, IVNS1ABP, KARS1, KBTBD3, KIF23, KLC1, KLHDC4, KLHL6, KMT5C, KRIT1, KYNU, LAIR1, LAT2, LCLAT1, LCN10, LGALS9, LIF, LILRA5, LONRF1, LPIN1, LRP8, LRRC27, LRRC8A, LRRCC1, LSR, LTAP1, LUZP1, LYPLAL1, LYRM1, MACF1, MAP2K7, MAP4K3, MAP4K4, MARCHF8, MARK3, MDM4, MED12L, MED15, MEGF6, MEGF8, MEI1, MEMO1, METTL15, METTL22, METTL23, METTL25B, METTL26, MFF, MFSD12, MIA2, MINDY3, MINK1, MINPP1, MIS12, MITD1, MKI67, MKNK1, MLH1, MLLT10, MMAB, MON1A, MON2, MORF4L2, MOSPD1, MOV10, MPI, MPPE1, MPZL1, MRPL33, MRPL43, MRPL49, MRPL55, MRPS28, MRRF, MS4A3, MSTO1, MTF2, MTFP1, MTMR2, MTMR3, MTX1, MVK, MXRA7, MYEF2, MYL9, MYO5A, MYO9A, MYOF, NABP1, NADSYN1, NAP1L4, NBPF11, NBPF8, NCAPG2, NCEH1, NCOR1, NCOR2, NDRG2, NDUFAF6, NEDD1, NEK3, NF2, NFE2, NFE2L1, NFIC, NFYC, NIN, NIPA2, NLRC4, NLRP12, NLRP3, NNAT, NOD1, NOL8, NPRL3, NR1H3, NR2C2, NR4A3, NRDE2, NRIP1, NSDHL, NT5C2, NUDT2, NUDT7, ODF2L, OFD1, OGT, OLR1, OPTN, ORMDL1, OS9, OSBPL5, OXR1, P4HA1, PAAF1, PABIR2, PABPC4, PAPOLG, PARP15, PARPBP, PCM1, PCNX4, PCYT2, PDIK1L, PDK1, PDZD11, PER1, PHC1, PHC2, PHF21A, PHF8, PHKA2, PI4KB, PIGN, PIGQ, PITPNB, PKIG, PLA2G6, PLD1, PMS2, POC1B, POFUT3, POLE2, POLR1D, PPFIA1, PPP6R3, PQBP1, PRC1, PRDM2, PRKDC, PRMT1, PRMT2, PRPF40A, PRRC2B, PTBP1, PTBP2, PTCD3, PTGS1, PTK2B, PTPMT1, PTPN2, PTPN7, PTPRC, R3HDM1, RAB9A, RABGAP1L, RABGEF1, RABL2B, RAD51, RAD52, RALGAPA2, RAP1A, RAPGEF1, RASGRP1, RBAK, RBCK1, RBM23, RBSN, RCAN3, RCBTB2, RCC1, RETSAT, RFX3, RGPD5, RGPD6, RGPD8, RGS19, RHBDD2, RHOT1, RIGI, RIPK2, RNF24, RNH1, RO60, RPGR, RPP30, RPRD2, RPS24, RTTN, SACS, SAT1, SAXO6, SCAF11, SCAI, SCARB1, SCMH1, SCML2, SCNN1D, SDCCAG8, SDR39U1, SEC31B, SERPINA1, SF1, SFXN2, SFXN4, SFXN5, SH3BP1, SH3YL1, SINHCAF, SIRT2, SKA2, SLC11A1, SLC14A1, SLC24A1, SLC2A6, SLC30A6, SLC38A2, SLC50A1, SLC68A1, SLC6A6, SLC9A8, SMARCD1, SMC2, SMCHD1, SMOX, SMPD4, SNRPA1, SNX11, SNX16, SP140L, SPOP, SPRED2, ST3GAL3, ST7L, STAG1, STAG2, STAU2, STRADA, STRBP, STYXL1, SUGP2, SYNE2, TAF1C, TAMM41, TANK, TBC1D15, TBC1D23, TBC1D25, TBC1D31, TBC1D3C, TBC1D3F, TCEAL9, TCP10L, TCTN3, TEPSIN, TERF1, THEMIS2, THOC5, TIAL1, TLE4, TLK2, TLR4, TM2D3, TMEM126B, TMEM183A, TMEM218, TMEM263, TMEM39A, TMEM44, TMEM45A, TMEM62, TNRC6B, TP53INP1, TP53INP2, TPCN2, TRAF3IP3, TRIM33, TRIM35, TRIM65, TRIQK, TRMO, TRMT1, TRMT61B, TRPS1, TRPT1, TSG101, TSPOAP1, TTF1, TTLL5, TXNRD1, UBAP2L, UBE2J2, UBE3A, UBP1, UHRF2, UPF3A, UQCC6, USP19, USP4, USP47, USPL1, UTY, VEZT, VPS13B, VPS16, VRK2, WARS1, WDR45, WDR49, WDR74, WT1, XPNPEP3, XPOT, XRRA1, YBEY, YDJC, YIPF1, ZBTB21, ZBTB44, ZC3H11A, ZDHHC16, ZDHHC20, ZEB2, ZFAND1, ZFAND5, ZFX, ZKSCAN5, ZMIZ2, ZNF138, ZNF140, ZNF142, ZNF160, ZNF185, ZNF189, ZNF195, ZNF207, ZNF211, ZNF256, ZNF263, ZNF266, ZNF331, ZNF33B, ZNF35, ZNF410, ZNF44, ZNF521, ZNF529, ZNF534, ZNF551, ZNF573, ZNF584, ZNF586, ZNF618, ZNF655, ZNF705A, ZNF706, ZNF711, ZNF786, ZNF789, ZNF821, ZNF85, ZNG1B

Column: supp_061432.117_Supplemental_Table_1.xlsx-E_Patient_cassette_exons-Unnamed_12
Caption: Supplemental Material
Genes (663): ABCD4, ABI2, ACAD8, ACBD5, ACIN1, ACOT11, ACSF3, ACYP1, ADAM15, ADAM9, ADGRE2, ADGRG3, ADHFE1, AFF3, AGAP3, AHCTF1, AHDC1, AKIP1, AKR1A1, ALAS1, ALAS2, ALDOC, ALKBH1, AMPD2, ANKRD11, ANKRD12, ANKRD13D, AP1B1, AP1G2, AP2A2, APAF1, APH1B, APIP, APLP2, APOBEC3B, APOL3, APP, APTX, ARAP1, ARHGAP12, ARID2, ARMC8, ARMCX4, ARVCF, ASNS, ASXL1, ATAD2B, ATG16L1, ATG4D, ATM, ATP2C1, ATP6V0E2, ATP6V1H, ATXN3, ATXN7L2, AURKB, AZIN1, B4GALT4, BAIAP2, BAZ1A, BAZ2B, BCL2L11, BCL2L12, BCORL1, BCS1L, BID, BMAL2, BMF, BOLA3, BRD10, BRD3, BTBD10, C1orf54, C9orf85, CALML4, CAMKK2, CAMSAP1, CAMTA1, CAPN10, CAPN15, CAPN3, CARD16, CARD8, CARMIL2, CASP1, CASP10, CCAR1, CCDC144A, CCDC18, CCDC57, CCDC88A, CCP110, CCSER2, CD151, CD177, CD200, CD300A, CD300LF, CD33, CD44, CD46, CD47, CDADC1, CDC16, CDK5RAP2, CDK8, CEACAM1, CENPX, CEP164, CEP57, CEP78, CFAP44, CHCHD4, CHD3, CHFR, CHI3L1, CHKB, CHRFAM7A, CIMAP1B, CLCN6, CLEC4C, CLIP1, CLK1, CLYBL, CMTM1, CNNM2, CNOT9, CNST, COA1, COQ5, CRAT, CRBN, CREM, CRYZ, CSNK1E, CSPP1, CTDP1, CYBC1, CYRIB, D2HGDH, DCAF6, DCLRE1C, DDX11, DDX19B, DDX3X, DEDD2, DENND1B, DEPDC1, DHRS12, DHRS9, DHX58, DICER1, DMAC2, DMAC2L, DNAAF9, DNAJC19, DNM2, DNMT3B, DOCK5, DOK2, DPEP2, DSTYK, DYRK1A, DYRK2, DYRK4, DYSF, ECHDC2, EDC4, EDRF1, EFCAB13, EGFL7, EHBP1, EIF1, EIF4A2, EIF4G1, EIF5, ELMO2, ELMOD3, ELOC, EMSY, ENTPD6, EP400, EPHB6, EPSTI1, ERG, EXD2, EXO1, EXOC3L1, EXOC7, EYA3, EZH2, F3, FAIM, FAM107B, FAM110A, FAM204A, FAM221A, FAM228B, FAM76B, FANCI, FBXO22, FCAR, FES, FGFR1OP2, FIRRM, FLNA, FOXN3, FOXRED1, FPGS, FRY, FXR1, FYRD1, FZD6, GADD45A, GALNS, GAPVD1, GCNT1, GCOM1, GGCT, GGCX, GGT1, GGT5, GGTA1, GIPC1, GIT2, GK5, GLMN, GLMP, GNAS, GOLGA2, GPR180, GRAMD1A, GRK3, GSDMB, GSE1, GTPBP10, HAUS2, HAUS4, HDAC10, HDAC7, HELB, HIBCH, HMGN1, HNRNPC, HNRNPLL, HPS1, HPS5, HSD17B7, HYCC2, HYI, IDS, IFFO1, IFT88, IGF1R, IGF2BP2, IL18BP, IL18RAP, IL1RAP, IL4R, IMMT, INF2, INO80E, INPP5K, INTS14, INTS6L, IP6K2, IRAK4, ITGA6, ITGB1BP1, ITGB3BP, ITM2C, IVNS1ABP, KARS1, KBTBD3, KIF23, KLC1, KLHDC4, KLHL6, KMT5C, KRIT1, KYNU, LAIR1, LAT2, LCLAT1, LCN10, LGALS9, LIF, LILRA5, LONRF1, LPIN1, LRP8, LRRC27, LRRC8A, LRRCC1, LSR, LTAP1, LUZP1, LYPLAL1, LYRM1, MACF1, MAP2K7, MAP4K3, MAP4K4, MARCHF8, MARK3, MDM4, MED12L, MED15, MEGF6, MEGF8, MEI1, MEMO1, METTL15, METTL22, METTL23, METTL25B, METTL26, MFF, MFSD12, MIA2, MINDY3, MINK1, MINPP1, MIS12, MITD1, MKI67, MKNK1, MLH1, MLLT10, MMAB, MOK, MON1A, MON2, MORF4L2, MOSPD1, MOV10, MPI, MPPE1, MPZL1, MRPL43, MRPL49, MRPL55, MRPS28, MRRF, MS4A3, MSTO1, MTF2, MTMR2, MTMR3, MTX1, MVK, MXRA7, MYEF2, MYL9, MYO5A, MYO9A, MYOF, NABP1, NADSYN1, NAP1L4, NBEAL2, NCAPG2, NCEH1, NCOR1, NCOR2, NDRG2, NDUFAF6, NECAP1, NEDD1, NEK3, NF2, NFE2, NFE2L1, NFIC, NFYC, NIN, NIPA2, NLRC4, NLRP12, NLRP3, NNAT, NOD1, NOL8, NPHP3, NPRL3, NR1H3, NR2C2, NR4A3, NRDE2, NRIP1, NSDHL, NT5C2, NUDT2, NUDT7, ODF2L, OFD1, OGT, OLR1, OPTN, ORMDL1, OS9, OSBPL5, OXR1, P4HA1, PAAF1, PABIR2, PABPC4, PAPOLG, PARP15, PARPBP, PCM1, PCNX4, PCYT2, PDIK1L, PDK1, PDZD11, PER1, PGAP2, PHC1, PHC2, PHF21A, PHF8, PHKA2, PI4KB, PIGN, PIGQ, PITPNB, PKIG, PKP4, PLA2G6, PLD1, PMS2, POC1B, POFUT3, POLE2, POLR1D, PPFIA1, PPP6R3, PQBP1, PRC1, PRDM2, PRMT1, PRMT2, PRPF40A, PTBP1, PTBP2, PTCD3, PTGS1, PTK2B, PTPMT1, PTPN2, PTPN7, PTPRC, R3HDM1, RAB9A, RABGAP1L, RABGEF1, RABL2B, RAD51, RAD52, RALGAPA2, RAP1A, RAPGEF1, RASGRP1, RBAK, RBCK1, RBM23, RBSN, RCAN3, RCBTB2, RCC1, RETSAT, REXO5, RFX3, RGPD5, RGPD6, RGPD8, RGS19, RHBDD2, RHOT1, RIGI, RIPK2, RNF24, RNH1, RO60, RPGR, RPP30, RPRD2, RPS24, RTTN, SACS, SAT1, SAXO6, SCAF11, SCAI, SCARB1, SCMH1, SCML2, SCNN1D, SDCCAG8, SDR39U1, SEC31B, SEPTIN2, SERPINA1, SF1, SFXN2, SFXN4, SFXN5, SH3BP1, SH3YL1, SIK3, SINHCAF, SIRT2, SKA2, SLC11A1, SLC14A1, SLC24A1, SLC2A6, SLC30A6, SLC38A2, SLC50A1, SLC68A1, SLC6A6, SLC9A8, SMARCD1, SMC2, SMCHD1, SMOX, SMPD4, SNRPA1, SNX11, SNX16, SP140L, SPOP, SPRED2, ST3GAL3, ST7L, STAG1, STAG2, STAU2, STRBP, STYXL1, SUGP2, SYNE2, TAF1C, TAFAZZIN, TAMM41, TANK, TBC1D15, TBC1D23, TBC1D25, TBC1D31, TCEAL9, TCTN3, TEPSIN, TERF1, THEMIS2, THOC5, TIAL1, TLE4, TLK2, TLR4, TM2D3, TMEM126B, TMEM183A, TMEM218, TMEM263, TMEM39A, TMEM44, TMEM45A, TMEM62, TNRC18, TNRC6B, TP53INP1, TP53INP2, TPCN2, TRAF3IP3, TRIM33, TRIM35, TRIM65, TRIQK, TRMO, TRMT1, TRMT61B, TRPS1, TRPT1, TSG101, TSPOAP1, TSTD1, TTF1, TTLL5, TXNRD1, UBAP2L, UBE2J2, UBE3A, UBP1, UHRF2, UPF3A, UQCC6, USP19, USP4, USP47, USPL1, UTY, VEZT, VPS13B, VPS16, VRK2, WARS1, WDR45, WDR49, WDR74, WT1, XPNPEP3, XPOT, XRRA1, YBEY, YDJC, YIPF1, ZBTB21, ZBTB44, ZC3H11A, ZDHHC16, ZDHHC20, ZEB2, ZFAND1, ZFAND5, ZFX, ZKSCAN5, ZMIZ2, ZNF138, ZNF140, ZNF142, ZNF160, ZNF185, ZNF189, ZNF195, ZNF207, ZNF211, ZNF256, ZNF263, ZNF266, ZNF331, ZNF33B, ZNF35, ZNF410, ZNF44, ZNF521, ZNF528, ZNF529, ZNF551, ZNF573, ZNF586, ZNF618, ZNF655, ZNF705A, ZNF706, ZNF711, ZNF786, ZNF789, ZNF821, ZNF85, ZNG1B

Column: supp_061432.117_Supplemental_Table_1.xlsx-F_Overlap_seq_patients-Unnamed_1
Caption: Supplemental Material
Genes (59): ATP6V1H, B4GALT4, BCL2L12, CAMTA1, CEP164, CEP57, COA1, CRBN, CRYZ, DDX11, DEPDC1, EDRF1, EXO1, EXOC7, EYA3, EZH2, FGFR1OP2, GGCT, LTAP1, LYPLAL1, METTL22, MFF, MIS12, MITD1, MORF4L2, MOSPD1, MPI, MRPL33, MRPL49, MRRF, MSTO1, MTFP1, MTX1, NUDT2, OFD1, ORMDL1, PABIR2, PABPC4, PCM1, PITPNB, PQBP1, PRRC2B, PTBP1, R3HDM1, RAB9A, RBM23, RHBDD2, RIPK2, RPP30, TBC1D23, TMEM126B, TRMT1, UBP1, USP19, USP4, WDR74, ZFAND1, ZNF207, ZNF410

Column: supp_061432.117_Supplemental_Table_1.xlsx-F_Overlap_seq_patients-Unnamed_2
Caption: Supplemental Material
Genes (57): ATP6V1H, B4GALT4, BCL2L12, CAMTA1, CEP164, CEP57, COA1, CRBN, CRYZ, DDX11, DEPDC1, EDRF1, EXO1, EXOC7, EYA3, EZH2, FGFR1OP2, GGCT, LTAP1, LYPLAL1, METTL22, MFF, MIS12, MITD1, MORF4L2, MOSPD1, MPI, MRPL49, MRRF, MSTO1, MTX1, NUDT2, OFD1, ORMDL1, PABIR2, PABPC4, PCM1, PITPNB, PQBP1, PTBP1, R3HDM1, RAB9A, RBM23, RHBDD2, RIPK2, RPP30, TAFAZZIN, TBC1D23, TMEM126B, TRMT1, UBP1, USP19, USP4, WDR74, ZFAND1, ZNF207, ZNF410
